Gene lists read by software from the paper's tables and supplementary files (Rummagene). Names were converted to human gene symbols, whatever the organism studied; row order is not kept.

Genes (6): C5 C4A C6 C2 C7 C3
Column: Table_1.DOCX-0-Name
Caption: Supplementary Table **1**  Click here for additional data file

Paper: PMC6156533
